Paper: PMC5487915
Source: Rummagene, which extracts columns of genes from supplementary tables. Genes are given as human symbols even where the study used another organism, and not in the table's order.

Column: JCMM-21-1280-s001.docx-0-Parameters
Caption: Table S1 P‐values of serum concentrations of MMPs, NGAL, proMMP‐9/NGAL, NE and IL‐6 between healthy smokers and COPD smokers, before and after adjustment for age and pack years  Click here for additional data file
Genes (8): ELANE IL6 LCN2 MMP12 MMP2 MMP3 MMP7 MMP9
